Paper: PMC6944195
Gene lists read by software from the paper's tables and supplementary files (Rummagene). Names were converted to human gene symbols, whatever the organism studied; row order is not kept.

Column: v1.xml-Table_2-Unnamed_0
Genes (7): BLOC1S3, LTF, RGN, LMNA, LTA, POMT1, CALR
